Paper: PMC13649555
Gene lists read by software from the paper's tables and supplementary files (Rummagene). Names were converted to human gene symbols, whatever the organism studied; row order is not kept.

Column: v1.xml-Table_1-UniProt_name
Genes (29): CD14, CA2, VPS33B, IRF3, IL6, PTPA, CGAS, DDX41, ASIC2, SAMHD1, TRPA1, STAT1, ASIC3, PI3, NTM, TRPV1, TREX1, ESX1, TRPM8, AIM2, TLR9, TNF, NLRP3, HAMP, IFI16, MYD88, CRP, TBK1, AKAP7

Column: 41598_2026_62042_MOESM1_ESM.xlsx-Table_S1_b-Unnamed_2; 41598_2026_62042_MOESM1_ESM.xlsx-Table_S1_b-Unnamed_3
Genes (60): IFNA1, EGFR, CHUK, AKT1, TNFRSF1A, CD14, IL18, TLR9, STAT1, TLR2, IRF7, IRAK1, CRP, TNF, AKT2, IFNG, ADIPOQ, EP300, RIPK2, SERPINA3, IFI16, TGFA, PTEN, MAPK14, MYD88, IL6, CXCL12, RORA, NOS3, TNFRSF1B, CD40, TBK1, PTGS2, IFNB1, IRF3, IKBKG, RIPK1, IL1B, POMC, TLR3, MAP3K1, ERBB2, XDH, AGT, CXCL8, IL6ST, TRAF2, IL17A, POU2F1, NFKBIA, STAT3, CD40LG, MAPK3, MAPK1, HCK, TIMP3, IKBKB, INS, CCL2, IRF5

Column: 41598_2026_62042_MOESM1_ESM.xlsx-Table_S1_c-Unnamed_2
Genes (28): TIMP3, TNFRSF1B, ADIPOQ, AKT2, IL18, IFI16, TBK1, RIPK2, TLR2, POU2F1, MYD88, TNF, PTGS2, CXCL12, MAP3K1, TLR9, IRF5, CAMP, CXCL8, PTEN, CRP, IFNG, IL6, AGT, TRAF2, CD14, CD40LG, NOS3

Column: 41598_2026_62042_MOESM1_ESM.xlsx-Table_S1_c-Unnamed_3
Genes (30): AGT, IRF7, NFKBIA, NOS3, TLR2, MAPK3, TLR3, CXCL8, PTGS2, TLR9, IRF3, TNF, PTEN, IFNG, CRP, EP300, IKBKB, ADIPOQ, IL6, CHUK, TNFRSF1B, RIPK1, IKBKG, POU2F1, STAT3, RIPK2, CAMP, AKT2, IRF5, TBK1

Column: 41598_2026_62042_MOESM1_ESM.xlsx-Table_S1_d_e-Unnamed_2
Genes (9): AKT1, TNF, IL1B, IFNG, MAPK3, EGFR, MAPK14, IL6, MAPK1

Column: 41598_2026_62042_MOESM1_ESM.xlsx-Table_S1_d_e-Unnamed_3
Genes (6): IL1B, ERBB2, CAMP, INS, AGT, NFKBIA

Column: 41598_2026_62042_MOESM1_ESM.xlsx-Table_S2-Unnamed_2; 41598_2026_62042_MOESM1_ESM.xlsx-Table_S7-Unnamed_1
Genes (61): IL6, IL17A, ERBB2, CAMP, POMC, SERPINA3, INS, TGFA, CCL2, EGFR, IL18, CD14, CXCL8, MAPK3, AGT, CD40LG, IFNA1, AKT2, PTGS2, TBK1, IRF7, RIPK2, IRF3, ADIPOQ, IKBKB, IFI16, MYD88, RORA, CRP, RIPK1, IRAK1, STAT3, STAT1, AKT1, EP300, IFNB1, MAPK1, POU2F1, TLR9, XDH, CXCL12, CHUK, IL1B, IFNG, TLR2, HCK, IRF5, NOS3, TLR3, IL6ST, TNFRSF1A, TNFRSF1B, TIMP3, NFKBIA, MAP3K1, CD40, TNF, MAPK14, TRAF2, IKBKG, PTEN

Column: 41598_2026_62042_MOESM1_ESM.xlsx-Table_S6-Unnamed_2
Genes (12): MAPK14, CXCL12, IFNG, IL1B, TNF, CAMP, AKT1, IL6, EGFR, ADIPOQ, MAPK1, MAPK3

Column: 41598_2026_62042_MOESM1_ESM.xlsx-Table_S6-Unnamed_3
Genes (16): IFNB1, CRP, TNF, NFKBIA, INS, IKBKB, PTGS2, TLR3, AGT, TLR9, IL1B, CAMP, STAT3, ERBB2, NOS3, ADIPOQ
